Paper: PMC12865166
Gene lists read by software from the paper's tables and supplementary files (Rummagene). Names were converted to human gene symbols, whatever the organism studied; row order is not kept.

Column: aair-18-104-s001.xls-aair-17-104-s001-Unnamed_1
Genes (27): IL3RA, NCAM1, SIGLEC1, CD19, CD38, NT5E, THBD, CD207, CD8A, CD209, KIT, CD274, CD40, CD83, CD27, FCGR1A, MRC1, CD86, ITGAE, CD5, PTPRC, CD4, CD14, CEACAM8, CLEC9A, CD163, CD33
